Paper: PMC7995530
Gene lists read by software from the paper's tables and supplementary files (Rummagene). Names were converted to human gene symbols, whatever the organism studied; row order is not kept.

Column: mmc6.xls-diverged_distance_top200genes-INPUT_HGNC_SYMBOLS
Caption: The PANTHER Go-Slim Molecular Function gene sets were chosen for this analysis. Detail in **Data S5**  Data S5. Gene ontology analysis, related to Table 2Contains details of gene ontology analysis. All gene hits considered converged or diverged from primary tissue are listed here, as per the methodology described in the transparent methods. The specific genes found in each of the putative gene sets as well as the full report from geneontology.org
Genes (195): ABCA6 PROS1 NCR3LG1 FHL1 PBXIP1 RABGAP1L NRG1 SEMA3C PITX1 NOLC1 RPS24 MDK CYP4F3 TMEM45B RPS18 SMOC1 FTH1 CORO2A TMEM59 PROM1 SOWAHB HAS3 VTCN1 TCN1 NECTIN1 PTP4A1 SBSN RPS14 HMGA1 THY1 PCDH1 PRSS27 RPS6 C3 PEG10 AXL FAT1 SRGAP3 SOSTDC1 RPS21 ANKRD13A S100P RPL26 PDGFD MME MRC2 RPL23 TPST2 APOE TCN2 MUC1 TJP3 G0S2 RPS27A RPL5 HEPH WNT10A SAA1 RPL19 STS HNRNPA2B1 RPL27 RPL32 KCNMA1 RPL27A SYT8 ENTPD3 QSOX2 RPL31 CEACAM5 RPLP2 CXCL14 RPS8 FN1 CTSB MUC20 EPHX4 HSD11B2 ID1 MSLN SRD5A3 SLC15A2 RPL11 SAA2 RPS9 RARRES1 SLC2A3 GSN CYP1A1 FAM3D ANKRD65 VIM SCNN1A RPS3 RPLP0 SH3TC2 IFITM10 ODC1 RPL3 ENPP4 LCN2 SMPD3 RPL28 HSPG2 THBS2 RPS11 TMPRSS11E SH2D5 CLMP GAS6 PTGES RPL37 SERPINE1 CEACAM6 RPL29 PRR15L LMCD1 NCCRP1 SPARC STIP1 SLC7A11 ADGRF1 FXYD3 MAOA RPL10 DUSP7 ADAMTS1 GLUL CTSA PIP SLPI MDN1 MMP13 EMP1 CD14 IGFBP7 OLFM4 PSCA RPL7A SPINT1 RHCG URB1 EHF ACTG1 KCTD12 GAA SPOCK2 TNFRSF21 SAMD5 RPL36 ILDR1 THBS1 RPS4X CAVIN1 MACC1 RPL37A COL6A3 SETD1A ALDH3B1 RELN STEAP4 EEF1G RPL14 TPST1 MICAL2 DPP6 SLC60A1 ACE2 PTN SSH1 PLA2R1 RNASE1 F2R ITGB8 RPS12 RPL13 RPS19 PERP RPL34 PLAU RPS23 CEACAM1 ALDH1A3 SLC4A11 FAP RPL12 QPCT LRRC26 LGALS3 SERINC2 CYP27B1 RPS20 MCOLN3 GCNT3 FBLN1

Column: mmc6.xls-diverged_distance_top200genes-Unnamed_3
Genes (17): SPOCK2 RPL36 RPL12 RPL31 RPS23 SMOC1 RPL27 CAVIN1 RPL5 RPLP0 RPL19 RPL23 RPS9 SPARC RPS14 RPS11 LGALS3

Column: mmc6.xls-diverged_distance_top200genes-Unnamed_4
Genes (7): RPL5 RPS14 RPS19 RPS20 RPL14 RPS3 RPL23

Column: mmc6.xls-diverged_distance_top200genes-Unnamed_5
Genes (7): RPL12 RPL11 RPL27A RPL10 RPS21 RPS4X RPS12

Column: mmc6.xls-diverged_distance_top200genes-Unnamed_6
Genes (6): RPL13 RPL3 RPL26 RPLP0 RPL29 RPS8

Column: mmc6.xls-converged_distance_top200genes-INPUT_HGNC_SYMBOLS
Genes (198): KRT5 PER2 SERPING1 RRAD HEPHL1 FLNB CDCA5 ANPEP S100A6 FADS2 GBP4 TACSTD2 FDCSP DCBLD2 LAMA3 KRT6B NFKBIZ CD200 IDO1 ID4 NR4A2 GPR176 OXTR MMP3 SERPINB7 CYP24A1 FBN2 RND1 SOD2 COL14A1 LPAR3 PTGS2 HLA-B CLDN4 CEBPD S100A7 TNFRSF1B SLC5A1 SHCBP1 ACTG2 TK1 SPARCL1 FANCI KRT16 SLC34A2 DUSP1 C6orf15 CHI3L1 TAGLN CCL2 C11orf96 DHCR24 CEBPA IGFBP4 KLF2 WFDC2 SLC20A1 PRR11 COL7A1 ELOVL6 SCD CALML3 BNC1 IL6 CNN1 SLC6A15 FOS DDIT4 TMSB10 NFATC4 UBE2C NID1 LTF MEST CFB CLCA2 MEDAG MAP3K8 KRT19 SLC7A5 TNFAIP2 CENPE CLSPN LMOD1 CTNND1 GBP2 CD74 DUSP2 NR4A1 NFKBIA SYT7 KRT81 IDH1 TYMS HMMR GEM COTL1 CALB2 CDCA7 CX3CL1 POSTN GADD45B PLOD2 ATP1B1 KLK6 CCNA2 GABRP RRAGD ITGB3 S100A8 ARPC1B KLK10 IQGAP3 TNF CCNB1 ABI3BP LBH HLA-E FDFT1 CRYAB BGN MKI67 PDGFRB TNS1 FOXM1 SLC12A7 ACTA2 PPP1R12B IGFBP5 HLA-DRA EGR2 KLK5 ARHGEF40 S100A2 SYNPO2 CCL20 INSR ACLY RASGEF1B MSMO1 CENPF PTHLH ITGA4 APOD FMOD HSPA6 CAST IGFBP2 SVIL CXCL8 A2M RAB11FIP1 FBLN5 HSPB8 AURKB RCAN1 TUBB6 KRT6A HTRA1 SERPINB5 CNTN1 A2ML1 KRT15 CAV1 TMEM45A IRAK2 DCBLD1 MMP2 HSPA1B ARHGAP11A CCND1 CYP27A1 TRIP13 KRT8 SCARF2 CPA4 S100A9 KLK7 SHC2 EMILIN1 CP FOSB GINS1 KRT14 PI3 ANXA2 ITGA6 CASP14 SLC44A4 PIGR NDRG2 PKMYT1 MMP1 FGFR1 CLU CHI3L2 EGR1 CA9

Column: mmc6.xls-converged_distance_top200genes-Unnamed_3
Genes (16): FGFR1 SERPINB5 IGFBP5 IGFBP4 SERPINB7 CAST GBP4 SERPING1 HSPA6 PDGFRB GBP2 IGFBP2 CHI3L1 PI3 GEM WFDC2

Column: mmc6.xls-converged_distance_top200genes-Unnamed_4
Genes (5): RND1 TUBB6 HSPA1B RRAD CHI3L2
